Paper: PMC11008279
Gene lists read by software from the paper's tables and supplementary files (Rummagene). Names were converted to human gene symbols, whatever the organism studied; row order is not kept.

Column: ijbsv20p2130s1.pdf-4-Unnamed_1
Genes (10): RRP15, MRPS27, TFB1M, DDX11, RRP8, NR0B1, DDX17, MDM2, RPS6KL1, RPS6KA3
